Paper: PMC6520409
Gene lists read by software from the paper's tables and supplementary files (Rummagene). Names were converted to human gene symbols, whatever the organism studied; row order is not kept.

Column: 41598_2019_43881_MOESM6_ESM.xlsx-nonhub2hub-Gene
Caption: Supplementary Table S6
Genes (271): CLTC, MRM3, RNF216, SNX10, RNF157, NDUFA11, EP300, SUPT20H, WDR20, ZNF700, ICAM2, CLCC1, GALNT3, DYNLRB1, CCPG1, TAF1, NISCH, NIN, RAB21, SIGIRR, PTCD3, SLC25A45, TMED7-TICAM2, CNEP1R1, RAB2A, HSD17B10, TACO1, HERPUD2, ADAT1, XYLT2, ADCY7, SPTY2D1, KLF3, USP15, CNIH4, TRAPPC8, GGNBP2, SYNGR2, SHOC2, IFNGR1, ZNF277, HBP1, USP25, EMD, RNF123, ATXN1L, TSPYL2, FOXH1, TFEC, BANF1, SYNJ1, ANKRD27, RAD9A, CCNYL1, SELENON, DUSP6, TNFSF13B, UBR3, IRAK3, ZDHHC16, ACACB, POLDIP2, RNF13, SOS2, MRPL20, BAX, SRPK2, WDR41, LYSMD2, HMGCR, KLHL2, RAB5A, GBE1, SERF2, IFRD1, DSC2, LCMT1, TMC6, FABP3, UBE2D3, ZNF581, LBR, TMEM33, SLC15A4, H2AX, TMEM71, DMAC2, SBF2, ST3GAL6, LPCAT2, SMAP1, ASAP1, MKLN1, PQBP1, ASAH1, COMMD7, MRPS34, ZNF117, IRS2, NUDT16L1, RIN2, ZNF200, CHMP4A, RNF141, RYBP, STK3, FBXL5, PLSCR3, PRKAR1A, PAAF1, WDFY3, NHS, SERGEF, BTBD10, SHFL, ZSWIM6, CSF2RB, APRT, UBE2L3, BNIP2, SETD3, ZFP41, SPATA13, L3MBTL2, OSBPL9, SAMD8, CTNS, MYO5A, PELI1, ITPRID2, KLF10, LATS2, NFKBIZ, PIK3AP1, RSBN1L, KLHDC3, SAMTOR, BLTP3B, C1GALT1, LMBRD1, UBXN2B, WDFY1, VAMP1, MAPK1, TCF7L2, ATP11B, NUP50, GPAT4, EGLN1, RLF, MMP19, B3GNT5, PJA2, CHUK, DNAJC3, CD46, PEX10, MCRIP1, EVL, NCOR1, ARIH1, RAB3GAP2, SEL1L, RALGAPB, RNF111, CAPS, PLXNC1, JRK, SRRT, CAPRIN1, IDH1, IKBIP, COMMD9, MTMR12, DTYMK, ZFYVE16, FGD4, ZDHHC6, COPZ1, MED13L, VPS4A, MIF, DSE, KMT2C, RIT1, NUMB, ZBTB2, PTP4A1, CCND3, POLR2G, FNDC3B, SUMF2, HIPK1, GNB4, MTMR10, SSU72, IL1RAP, REPIN1, FAM91A1, STRN, EIF4E3, CREB1, MEF2A, RAD21, TMEM101, SLC8A1, NIPBL, POLR2L, RHOT1, KMT2A, LRRK2, AP1M1, PPIB, RC3H1, PELI2, TIMM22, MAGED2, AFF4, RBM47, ZNF397, PHACTR2, CSGALNACT1, PTPN12, PDPK1, ITM2B, ERAP2, CERT1, TEX264, PPFIA1, RER1, NEDD8, SPOPL, RAPGEF2, GRWD1, DPY19L3, TMEM170B, AFDN, TMEM41A, BLTP3A, ARFGAP3, HEXIM1, TBK1, H1-10, ERBIN, ZBTB20, ARL2, PPP1R21, CHSY1, RNF145, HYPK, NAMPT, MRPS18A, DNAJC27, PTGS2, LIMD2, NABP1, KBTBD2, CHCHD5, WSB2, RAB27A, POLR2I, PIK3CB, VNN1, OSBPL11, UBE2D1, TRIM56, SLC71A1, VPS51, EMC10, TSR1, CACNB2

Column: 41598_2019_43881_MOESM6_ESM.xlsx-hub2nonhub-Gene
Caption: Supplementary Table S6
Genes (241): NEDD9, NUS1, SETD2, PABIR2, HDHD2, AP3M1, DUSP11, CYCS, UTP14C, RYK, NKAPD1, CEP20, SEC62, CMTR2, NSL1, UBA2, TAF9B, TCHP, PREPL, ARRDC2, MTF2, ANP32E, FNTA, LYRM7, CD47, ADD3, RABGAP1L, MBNL1, THEMIS, TAF2, RAP1B, MYNN, MORF4L2, BIRC2, POLK, SUCLG2, ACP1, RRAS2, CRYZ, AKIRIN1, MTX3, ANKRD10, MAPK6, C11orf58, CHD8, ARL6IP1, DHDDS, UGDH, HCK, HNRNPUL1, NLK, ARGLU1, ANKRD46, E2F4, NCK1, PDE4D, TMEM131L, PRKACB, VSIR, UBE2Q2, RBMX, NAA30, VPS39, CHD9, ZBTB33, TCEA1, TIPRL, SLC61A1, STK40, DCK, ABHD10, RUBCN, KRR1, TRMT13, AGK, COPS2, ABCD3, ESCO1, C2orf69, SAMD4B, EID1, BCLAF1, ORMDL1, MYO18A, TMEM50B, ATAD1, DARS1, VMA21, NOCT, DEDD, SLC30A6, PIGK, LMAN1, CSNK1G3, INTS7, ZNF260, DCPH1, FAM220A, BLOC1S3, AASDHPPT, ZNF529, C10orf88, RABGGTB, TAF9, ANKRD49, MED15, PPP1R2, ZNF24, RLIG1, LRRC8B, STMP1, FAM107B, LRP10, WEE1, DLG1, MATR3, PTER, IKZF2, NDFIP1, SINHCAF, GRPEL2, NAA15, MPLKIP, BIRC3, TMEM263, ARB2A, SERBP1, DERL1, SEC63, RBM15, TMEM243, LUC7L3, CEP120, PHC3, NXT2, TMED2, MIS12, COX18, YIPF3, PHAX, CCNG1, ZRANB2, ZBED5, HMGN4, IL4R, TMX3, MEX3C, VBP1, PCNP, TRIAP1, TSC22D2, SKIC2, CLN5, FAM117B, COMMD8, HIBADH, CNOT7, ZCCHC10, ZNF26, PRRC1, TM2D1, OTUD5, DNASE2, UBR1, SLC36A4, ZFAND1, JAK3, ATM, SMARCE1, ATP5MG, CEP57, ZNF302, NAA20, ANGEL2, JMY, DCP1A, PDK1, POT1, TSEN15, ZNF12, VAMP4, GIMAP2, METTL4, COPS8, RAB4A, MBOAT7, SUZ12, SKP2, POLR2M, NT5DC1, XIAP, PNRC2, EIF4A2, DNAJA2, CMPK1, IWS1, FAM53C, ATMIN, MORF4L1, PPP1R18, RTF2, TMEM168, TNFAIP8, P2RY14, BLOC1S2, RHNO1, SMIM14, P4HA1, B9D2, SLC8B1, CCDC14, C2CD5, DNAJC21, CBFB, HMGB1, ABCE1, BOD1, INTS15, KLF16, FAABTP, SLC25A36, RHOU, TXNDC9, UHMK1, FCRL2, PTGES3, CRLS1, REV1, STRADA, CCDC43, PAPOLG, KANSL2, ADNP2, CIC, SERPINB6, ARF4, SLC19A1, TSN, SH3BGRL, ZNF550, SUN1

Column: 41598_2019_43881_MOESM4_ESM.xlsx-Black_module-TF
Caption: and vasculature development. Analysis of top 20 over-representative transcription factor binding sites (Supplementary Table **S4**)  Supplementary Table S4
Genes (12): NHLH1, NFYA, ZNF354C, FEV, RREB1, FOXF2, TBXT, HLF, REST, HNF4A, NFKB1, RELA

Column: 41598_2019_43881_MOESM4_ESM.xlsx-Lightcyan_module-TF
Caption: and vasculature development. Analysis of top 20 over-representative transcription factor binding sites (Supplementary Table **S4**)  Supplementary Table S4
Genes (15): SP1, CEBPA, ELF5, JUN, SRF, ZNF354C, IRF2, IRF1, STAT1, HLF, NFATC2, RUNX1, TEAD1, RREB1, FEV

Column: 41598_2019_43881_MOESM5_ESM.xlsx-Black_module-Gene; 41598_2019_43881_MOESM2_ESM.xlsx-Black_module-Gene
Caption: Supplementary Table S5
Genes (150): MARK3, NUDT4, PRDX2, EIF2AK1, VPS53, LYL1, AP2A1, MAF1, SEPHS2, CDC34, TMEM183A, XPO7, MIMS2, DNAJC14, BMP2K, FURIN, FAXDC2, PINK1, PCGF5, POLL, TRAK2, KLF1, FBXO7, AGO2, EPOR, GLRX5, RNF187, RPIA, SESN3, METTL9, TUBB2A, HDGF, H2AC8, NPRL3, BABAM1, CREG1, R3HDM4, TBC1D22B, PANK2, HBQ1, IPCEF1, WASF2, GRINA, GID4, HPS1, RNF11, ARG2, BNIP3L, RBM38, FECH, FAM20B, MPP1, SNX3, MICAL2, ZMAT2, PSMF1, JAZF1, RAB2B, POLR1D, TFDP1, CTSB, UBE2H, RIOK3, RFLNB, XK, RMND5A, GCLC, APP, SLC25A37, CCNI, YOD1, SELENOK, OSBP2, GABARAPL2, ELOF1, RBM22, GNA12, TPM1, RANBP10, PPM1A, TRIM58, SKP1, TPGS2, NFIA, ATP6V0C, RNF123, RNF14, OPTN, WNK1, MBNL3, CNPPD1, PPP3R1, SRRD, BRAF, TNPO3, RNF10, VWCE, BCL2L13, SLC7A5, DNAJA4, DMTN, TRIM10, GLUL, FEM1A, UBXN6, STRADB, BCL2L1, CARM1, VCF1, PDCD6, IFT52, SNCA, MKRN1, RNF41, GUCD1, RAD23A, SMIM24, NTAN1, MAP2K3, RETREG2, RBM5, C8orf76, E2F2, SLC4A1, PITHD1, INPP1, FAM117A, GSPT1, FUNDC2, PIP4K2A, RSU1, HERPUD1, HMBS, TENT5C, USP12, YIPF6, FBXO9, PSME4, ANKRD11, TMCC2, UBE2F, MUC22, MXI1, GADD45A, SLC48A1, TNS1, TSPAN5, EPB41, SMOX, PARP16

Column: 41598_2019_43881_MOESM5_ESM.xlsx-Lightcyan_module-Gene; 41598_2019_43881_MOESM2_ESM.xlsx-Lightcyan_module-Gene
Caption: Supplementary Table S5
Genes (33): CTTN, TSPAN33, MYL9, IGF2BP3, LIMS1, ACRBP, CMTM5, SH3BGRL2, PGRMC1, VCL, JAM3, MFAP3L, GAS2L1, MYLK, MTURN, SPARC, TREML1, MAP3K7CL, TUBB1, ITGB5, PPBP, TAL1, CAVIN2, TSC22D1, GNG11, DAB2, CDKN1A, ENDOD1, PDGFA, LTBP1, ATP9A, PRKAR2B, CTDSPL

Column: 41598_2019_43881_MOESM7_ESM.xlsx-Three-way_gene_interactions-Gene_1; 41598_2019_43881_MOESM7_ESM.xlsx-Three-way_gene_interactions-Gene_2
Caption: third control gene. We identified a total of 28 three-way gene interactions (Supplementary Table **S7**)  Supplementary Table S7
Genes (20): ARF6, MAPKAPK2, EEF2, ACTR3, NDUFA11, PPP3CA, EFHD2, BLOC1S3, ZFP91, LCP2, GIMAP5, BBX, SUGP2, HIF1AN, RASSF2, TNRC6B, SZRD1, NSF, FKBP1A, SLC39A9

Column: 41598_2019_43881_MOESM7_ESM.xlsx-Three-way_gene_interactions-Gene_X
Caption: third control gene. We identified a total of 28 three-way gene interactions (Supplementary Table **S7**)  Supplementary Table S7
Genes (13): ITM2C, ATPAF1, PIAS3, TRIM39, KCTD12, MBP, CCNK, RIMOC1, FAM111A, CASP10, GRK6, DGUOK, FLOT2
